Paper: PMC7512094
Source: Rummagene, which extracts columns of genes from supplementary tables. Genes are given as human symbols even where the study used another organism, and not in the table's order.

Column: 8847635.f1.xlsx-Sheet1-Unnamed_1
Caption: Supplementary Table 1: summary of the basic information of DCM patients included in the study  Click here for additional data file
Genes (10): RPS13, RPS15, RPS16, RPS17, RPS19, RPS20, RPS21, RPS24, RPS25, RPS26

Column: 8847635.f2.docx-0-Gene_Symbol
Caption: Supplementary Table 2: differentially expressed genes  Click here for additional data file
Genes (217): AARSD1, ABHD2, ACAA2, ACTN2, ADAMTSL4, ADM, AKIRIN1, AKT1, ALAD, ALPK3, ANKRD2, APOD, APOOL, AREG, ARID5A, ARRDC2, ASAH1, AZIN1, BEX4, BHLHE41, BPHL, C11orf71, C19orf33, C8orf88, CAB39, CAP2, CD59, CDC37L1, CHCHD2, CISH, CLUH, CNN1, CNOT11, COA5, COPG1, COX17, COX4I2, CPNE4, CRY1, CUTC, CXCL14, DAAM1, DAP, DAPK3, DCAF6, DCBLD2, DDX17, DIAPH1, DIRAS3, DKK3, DNAJB5, DVL1, EEF1A1, EEF1G, EGLN1, EGLN3, EIF4EBP3, ERH, EXOC6B, EXTL3, FAU, FHL1, FHL5, FNTA, FSCN1, FSTL3, FURIN, FXR2, FYTTD1, GABARAPL1, GBE1, GLG1, GPAA1, GPKOW, GTF2F2, GYS1, HBA2, HBB, HCN2, HECA, HEXB, HSPA8, HSPB6, ID2, INO80B, ITGA7, KIAA0232, KLHL3, KLHL41, KPNA3, KPNA4, KPNA6, KRT8, LARP6, LIPE, LPL, MAGEF1, MAPKAPK2, MBNL2, MCFD2, ME2, MRFAP1L1, MRPL23, MRPL33, MRPL39, MT-ND6, MTCH1, MYL12A, MYLK3, MYO18B, MYOC, MYOZ2, NAP1L3, NAXD, NCEH1, NFIL3, NOP58, NR1D2, OAZ1, OPTN, P4HA1, PABPN1, PCBP1, PCMT1, PCNA, PDXDC1, PGM1, PGP, PHLDA1, PIGS, PITPNB, PKDCC, PNN, POLR2G, POMGNT1, PPIA, PPP1R12C, PPP2R5A, PPTC7, PSMC5, PSMG2, PTCD2, PTGES2, PTGFRN, PTGR2, PTPN1, PTPN11, RAB4A, RAD23B, RBP7, RCAN2, REEP5, RHOD, RNF11, RNF114, RNPEPL1, RPL12, RPL15, RPL18, RPL4, RPL6, RPS21, RPS4X, RPS6, RPS6KA2, RPS8, RRAS2, SCN1B, SCRN1, SH3BP5L, SH3PXD2A, SLC16A7, SLC27A4, SLC35A4, SMG5, SMIM19, SMOC2, SMS, SNN, SNX3, SORT1, SPOCK1, SREBF2, SRL, SUN2, TCAP, TCEA3, TEN1, TIMMDC1, TIMP4, TINAGL1, TMED5, TNFRSF12A, TNNI1, TOMM22, TPPP3, TRMT112, TWF2, U2AF2, UBE2G1, UBQLN1, UGCG, UQCRH, USP10, VCL, WDR1, WEE1, WIPI1, WNT9A, XIRP1, YIPF4, YPEL2, YWHAG, YWHAZ, ZDHHC7, ZNF106, ZYG11B
